Paper: PMC13684691
Gene lists read by software from the paper's tables and supplementary files (Rummagene). Names were converted to human gene symbols, whatever the organism studied; row order is not kept.

Column: media-1.pdf-0-ABL1
Genes (7): PIGA MPL IKZF1 EZH2 SETBP1 STAT5B CEBPA

Column: media-1.pdf-0-ASXL1
Genes (7): SUZ12 PPM1D JAK2 CSF3R MYD88 SF3B1 FBXW7

Column: media-1.pdf-0-BCOR
Genes (7): NF1 FLT3 TET2 SH2B3 CUX1 JAK3 PRPF8

Column: media-1.pdf-0-BCORL1
Genes (7): KDM6A DDX41 TP53 NOTCH1 GATA1 SMC1A PTEN

Column: media-1.pdf-0-BRAF
Genes (7): PTPN11 U2AF1 SMC3 GATA2 DNMT3A NPM1 KIT

Column: media-1.pdf-0-CALR
Genes (7): EED WT1 RAD21 SRSF2 KMT2A GNAS NRAS

Column: media-1.pdf-0-CBL
Genes (7): STAG2 PAX5 RIT1 ZRSR2 ETNK1 IDH1 KRAS

Column: media-1.pdf-0-CDKN2A
Genes (6): LUC7L2 RUNX1 PHF6 STAT3 IDH2 ETV6
